Paper: PMC13782831 (part 1 of 3)
Source: Rummagene, which extracts columns of genes from supplementary tables. Genes are given as human symbols even where the study used another organism, and not in the table's order.

Column: JBT-40-e71187-s001.pdf-0-Gene_names
Genes (47): ATP11C BABAM2 BAG6 BCL2L13 BKGD CAPNS1 CD9 CLCN3 COL1A2 CTSF DIABLO EIF2B4 ERGIC2 GIMAP1-GIMAP5 GPX4 GRIPAP1 HDLBP KIAA1191 LILRB1 MAGI1 MAGT1 MRPL45 NCAM1 NUDT11 PABPC1 PDCD6 PDE4DIP PGM3 PLCB1 PSMA2 PYCR2 RPS17 SERPINB6 SRGAP2 SYNM TAF15 TEX264 TJAP1 TMA7 TMEM120A TNNI1 TNPO2 TTR TXNRD1 UBR1 UCHL3 YTHDF3

Column: JBT-40-e71187-s001.pdf-1-VPS45
Genes (56): ABCB7 ADRM1 AP2M1 ARL15 CACNB2 CFAP57 CHMP2B CLTC COG1 CTNNBL1 DNAH11 EIF5B FCGBP GMPR2 GSTT2B HNF4A HNRNPDL ITGB6 ITIH3 ITSN2 KIF1B LAMTOR4 LLGL1 LPA LRMDA MOB2 MTSS2 MYCBP NCAM1 NUMA1 PRKN PSMD1 RBM15 REEP2 RPL17 SASH1 SCFD2 SDHB SELENOM SELENOT SELENOW SH3GLB1 SLC6A6 SMTN SPCS2 SSH3 STOML2 TAP2 TMEM237 TPM3 TPSAB1 TRAPPC3 UBE2D3 UROS VPS11 VTA1

Column: JBT-40-e71187-s001.pdf-2-APOOL
Genes (56): ACAP2 AGAP1 ALG9 AP2B1 ARFIP2 C1S CADM1 CHL1 CHTOP COL15A1 COL6A1 COPS7B CORIN CTSH DHX29 DOCK1 DOCK9 DRC4 DTNBP1 EIF3H GPX3 HECTD1 HMGN3 HNRNPM IDH3B LYPLA1 MAP7 METTL26 NDUFA5 NPPA OAS2 OXA1L PDLIM3 PLEKHA2 PSMC6 PSME2 PTGES3 RELA RNASET2 RREB1 SBDS SELENOH SIRT2 SLC4A1AP SLIT2 SMAP1 SNX12 SPAG9 SURF1 SYNJ2BP TJP1 TMT1B TPD52L2 TRAK1 USP39 WASHC4

Column: JBT-40-e71187-s001.pdf-3-MCC
Genes (55): AAK1 ABI1 ABLIM1 ADSL AKAP9 APP ARAP1 BAK1 CACNA1D CASP7 CD99 CIC COG4 DDX42 DGAT1 EIF4G3 EXOC5 EXOC7 FGF2 GATD3 GPS1 GSTZ1 HADH HNRNPUL1 ISG15 LAMA4 LPIN1 LRRC20 MADD MBNL1 MFF MPP2 MYO6 NFIB NOLC1 OSTM1 PCMT1 PET100 PPM1K PRXL2B PTER PTPN9 PTRH1 RBP1 SAA2-SAA4 SNRPC SNX6 SPOCK1 TBC1D22A TNNT2 TOR1AIP1 TTN USP19 WASHC2C WDR18

Column: JBT-40-e71187-s001.pdf-4-SNAP25
Genes (53): ABCA8 ACSS3 ARPIN ATP1A3 ATP5MJ C1QB CORO7-PAM16 CRTAC1 CUL2 CYP51A1 DLG1 DLGAP4 DYNC1I1 IARS1 IGLL5 ILK IVD LMO7 LUC7L2 LYZ MGLL MICU2 MYOT NAA15 NADSYN1 NCEH1 NGLY1 PBLD PIGBOS1 PITPNB POLR2J PPP1R8 PRORP PRPS1 RIPOR1 RNF213 RPSA SCN5A SET SRSF7 STON1 TAPBP TKT TM9SF4 TMED7 TNFSF13 TPT1 TRAPPC2L TTN TUBB3 TVP23B VARS2 ZFP91

Column: JBT-40-e71187-s001.pdf-5-SYNE1
Genes (51): ABHD16A ABLIM3 ANTXR2 ARFGAP2 ARL6IP4 CHD4 CNOT3 CSNK2B CUL1 CYTH2 DDOST DDX3X DDX46 DHRS7B DIAPH1 DNM1 DUT ECI2 EDA FAM120B GBA1 GIT1 HLA-DQB1 HLA-DRA HSPA1A IQSEC1 LAMTOR5 LILRB5 LTBP4 MAP4K4 MAPT NBEA NCAM1 NUMBL PACSIN3 PAPOLA PITPNC1 PNPLA8 POFUT2 PPA2 PSMB9 SCRIB SHBG SLC25A22 SPTAN1 SSBP1 SYNJ1 TBL1XR1 THOC2 TJP1 TTN

Column: JBT-40-e71187-s001.pdf-6-TSEN34
Genes (50): ABR ALS2 AP2A2 ARMC10 BNIP3 CD99L2 CELF2 CENPV CLASP2 COBL DIP2C DNAJB6 EFEMP1 ENAH EXOC6B FASN FGGY GATAD2B HERC2 HLA-A HLA-C HLA-DPB1 HLA-G LIMS1 MATR3 METTL15 MLF1 MPZ NXN PACSIN2 PLIN4 PON2 PROCR PROS1 PTBP1 PUF60 RBM39 RILP RNF39 SCYL2 SH3D19 SHANK3 SLC12A7 SMARCA2 SMARCB1 SPATA20 SYPL1 TPM1 TRAPPC12 WDR81

Column: JBT-40-e71187-s001.pdf-7-HLA-A
Genes (50): ACY1 ALDH7A1 AMT ARID1A ARPC1A ASAH1 ATP6AP2 CTSD DPYSL2 EFR3A EPB41L1 ESPN FDFT1 FLT1 GCSH HLA-A HLA-DRB3 HMBS IER3IP1 KIDINS220 KIF13A KIF21A KIFBP LIAS LSM14A ME2 MYL4 PARL PHF3 PHLDB2 PIGT PLEKHA6 POLG PXN RAB11FIP5 RBMS1 RPS10 SELENOP SFXN3 STRADA STXBP1 TAP1 TCEA1 TJP2 TNXB TXNRD2 UBE2L3 UNC45A UROD ZC3H11A

Column: JBT-40-e71187-s001.pdf-8-SCARB2
Genes (50): ACTG1 AP3B2 C8orf34 CCDC88A CERT1 CFI CLIC5 COMMD7 CRYL1 CSNK2A1 CTNNB1 DDX17 DYNC1H1 DYRK1A ENSA EPS8 FRY GDPGP1 GSS HARS2 HBG1 HSPB6 IFNGR1 MSH2 MTHFR NFIC PHGDH PIK3C3 PLAAT3 PLPP7 POLR1C PPFIA1 PPT1 RAF1 RDX RGL2 RPL5 RPL9 SERAC1 SGCE SMIM1 SPG7 SUCLA2 TBC1D24 TBCE TMEM182 TNS1 TRMU TSC1 TSC2

Column: JBT-40-e71187-s001.pdf-9-RPS14
Genes (49): ACSF3 AGK ARHGEF7 CASK CD59 CLPB COPA COX7B CTPS1 CYP2J2 DARS2 DENND10 DMAC2L DSC2 EEF1A2 EPB41 FMOD GCLC GOLM2 GPI GPNMB GSTM5 HEBP1 HNRNPL HSD17B4 ICA1 IDE IMPACT LRRC57 MMAA MOGS NDUFA6 NMNAT3 OPA1 PANK2 PFKM PLCH1 PNPLA6 PPM1B PRUNE1 RPL15 RPS24 SMARCE1 SSR1 TPP1 TSPAN9 VPS33A VPS33B WDR37

Column: JBT-40-e71187-s001.pdf-10-ITM2B
Genes (57): ABCD3 ALDH1L2 AMDHD2 APOBR AQP1 ATP5MG BIRC6 CBFB CHRDL1 CLUH DIP2A DNAJC10 EIF2B5 EML1 ESYT2 FARS2 FKBP2 GLA GTF2I GTF3C3 GUCY1B1 H2AZ2 HM13 HTRA1 HYOU1 IGSF1 ITGB2 ITPR1 KYAT1 LRBA MCM3 MFSD1 MPRIP MYADM MYCBP2 MZT2B NUP214 PCM1 PDCD11 PEPD PIN4 PPOX RAB12 RAB33B RAD23A RPL29 S1PR1 SART3 SH3BGR SNU13 SPECC1L STING1 TBCB TBK1 TGFB1 THRAP3 TNNT2

Column: JBT-40-e71187-s001.pdf-11-IGHG3
Genes (54): ACAT1 ADAMTSL4 ADK AGO1 ALDH3A2 AMPD2 ANK2 AP4S1 APOA5 ARHGEF2 ASL BCAP29 BRI3BP CAMK2A CDC42 CDC50A CPEB4 CSNK1A1 CTNND1 CUL4B CUL7 DNAJC7 EGLN1 FBXL17 GBF1 GFPT1 GOLGA2 HSPA12A ITCH JAK1 KCNAB2 LARS1 LDHB MAP2 MRPL2 MYH7B MYL2 NELFB NFIA NIPBL NTN4 RXRA SACM1L SAE1 SDF4 SLMAP SNCA SPCS1 SRSF6 STAT1 STS TGOLN2 USP7 XIRP2

Column: JBT-40-e71187-s001.pdf-12-IKBKAP
Genes (55): AARS1 ABCC1 ACBD5 AFG2A AIFM1 CAST CHMP1A CLCC1 COMT CRPPA DMPK DNAJB5 DPP4 EIF3E G3BP2 GATM GDAP1 HARS1 HGS HMOX1 HNRNPA1 HNRNPA3 HSPA9 IMPDH2 INF2 ITGB1 KHDRBS1 LMNA LRSAM1 MACROD1 MARK3 MFN2 MID1 MME MSI2 MTR NDRG1 NOMO2 NUCLEOLIN PABPN1 PAFAH1B1 PEX7 POLR2A PTBP2 RPL13A SCFD1 SERPING1 SIPA1L2 STAT3 STAT5A TFG TRIP12 TWF2 XPO1 YKT6

Column: JBT-40-e71187-s001.pdf-13-EIF3I
Genes (55): ACSL3 ADAMTS1 AGT AKAP8 ALG5 ARFGEF2 CALR CANX CTSB CTSZ CYP27C1 DDX1 DST DTNA EIF4G1 G3BP1 GMPPB HNRNPA2B1 HSPD1 HYCC1 IFIT3 KPNA4 LAMB1 MKRN2 MRPS22 NAMPT NAXD NDUFA10 NDUFB9 NDUFS2 NEK9 NMT1 NONO NPM1 NUDCD1 OAS3 PABPC4 PIP5K1C PLAT PLCB4 PPIH PRPF40A QPCTL RPL19 RPS20 SGTA SIRT5 SLC4A2 SNX9 TCERG1 TOP1 UGP2 VLDLR VRK1 ZC3HAV1

Column: JBT-40-e71187-s001.pdf-14-SIGMAR1
Genes (57): ACO2 ADAR ANO6 ARHGAP10 ARHGEF37 BSG CALB2 CNOT1 CRAT DBT DCTN1 DDB1 DLAT DTNA EIF2AK2 FITM1 FRMD3 FSD2 HACL2 HCFC1 HLA-DRB1 HMGN1 HSP90B1 HTT MAP1LC3B MRPL28 MX1 MYBPHL NAXE NBAS NUDT5 OBSCN P4HB PPIB PRNP PXDNL RPRD1B SF1 SH3PXD2B SHTN1 SLC39A7 SLC3A2 SMPD4 SSC5D STMN1 SYNGR1 TARS3 TMEM223 TRAPPC13 TSPAN11 TUBG1 UBA6 VPS53 VWA8 WBP2 WDR62 WDR91

Column: JBT-40-e71187-s001.pdf-15-RBM38
Genes (57): AFDN APOC3 ARCN1 ARHGAP42 ATPAF1 CCDC134 CCDC69 CD81 CDC42EP1 COL6A6 CPNE1 DIAPH2 DRG2 EIF1AX EIF3L EIPR1 EPB41L3 EWSR1 FBLL1 FBLN1 FMR1 GGA1 GSK3A HSPB2 IGFBP3 KLC2 LRRC14B LYRM9 MPV17 MRPL23 MYBPC3 NAA20 NUDT19 OBSL1 P4HA2 PHF21B PHKA1 PIGK PTPA RBCK1 RENBP RNPEP RPL23A RTL8A RTN1 SMCHD1 SRRM1 STAM STX12 SUMO3 TP53BP1 TSPO TUBAL3 UBE2I UNC119B USP14 ZYG11B

Column: JBT-40-e71187-s001.pdf-16-CAPZB
Genes (56): ABHD14B ACTR3 ARL1 ARMC6 ARPC5 ATP1A2 ATP2C1 CD55 CD58 CDC37L1 CFB CFHR1 CIAO3 COG8 CROCC CS DEK ELP3 EPS15 ERBB2 FNTB FXR1 GOSR1 GUK1 HNRNPC ILF2 INPP5J LMCD1 MGRN1 MRPL12 MRPL43 MSR1 MTAP MTERF4 MTFP1 OLFML3 OS9 PALM2AKAP2 PEA15 PEX5 PHYH POSTN PSME3 PTGES3L-AARSD1 RPS6KA3 SEC11C SEC61A1 SLFN5 STK24 STK33 TMBIM1 TMEM134 TSPAN7 TTYH2 UBC UQCC1

Column: JBT-40-e71187-s001.pdf-17-MECP2
Genes (53): AGFG1 AGPS ARF5 ARHGAP25 ARMC8 ATG16L1 ATL2 CAB39L CBX1 CNRIP1 COG2 COQ10B CSTA DCUN1D1 EEF1E1 ELOB EML3 ETF1 FGD4 GLS HBS1L HNRNPLL ITIH4 ITIH5 LGALSL LTC4S MAPK12 NDRG4 PDZRN3 PEX19 PFN2 PPIL3 PPM1F PTMA RAN RAPH1 RBM12B RFT1 RNF20 RPS7 SERF2 SH3GLB2 SMYD5 SORBS2 SRI TAX1BP1 TIMCC TOM1L2 TPCN1 TSNAX TUBA8 TXNDC9 ZC3HC1

Column: JBT-40-e71187-s001.pdf-18-POLR2B
Genes (56): AAMP ACAA1 APEH APOD ARVCF ATG4B ATP5MF BGN CACNA2D2 CD163 COX17 CYCS DHRSX EEFSEC FGF12 FXN GLB1 GPS1 HIGD1A IGLL1 IGSF8 IMMT INSR ITM2C JCHAIN MAPRE3 MDH1 MRPS34 MTFR1L MYL7 NAA50 NAP1L4 NISCH NMD3 NSDHL PDCD10 PELP1 PSAP PSPH RAB34 RALB RARRES2 RASA4 RPL37A RPS27L SP100 SSR3 SUMF2 TBC1D1 TBC1D5 TLCD4 TNPO3 TYMP UBXN7 VPS35L VPS8

Column: JBT-40-e71187-s001.pdf-19-FAM195B
Genes (57): ABCE1 AHSG ANK1 ATP5MC1 CAMK2D CCNG1 CHCHD3 CHLSN CKMT1A CLDN5 COX7C CPSF3 DCTD DNAJB2 EIF4G2 ELMOD2 FAM169A FARP1 FGG FILIP1L FUBP1 HAPLN1 HNRNPAB HSD17B11 KGD4 L2HGDH L3HYPDH LIMD1 LYRM4 METTL14 MIX23 MOB1B MRPL27 MYL5 NHP2 NUDT9 OCIAD1 PCCB PCDH1 PPP3R1 PPWD1 PSMC2 PTK7 RCC1 RNF14 RPL24 RPL32 RPL35A SIL1 SLC41A3 SORBS2 SPN TIAL1 TMEM33 TRPC3 TSFM UCHL1

Column: JBT-40-e71187-s001.pdf-20-LIMCH1
Genes (55): ACSL1 ADD1 ANK3 ANXA6 AP1M1 ARFGEF1 ATOX1 CD14 CIRBP COL12A1 COL6A3 COMMD10 COPS6 COX7A2 CPNE8 CTNND2 CYB5B DNM3 DNPEP ELN ELOC EPHX2 ERLIN2 FLOT2 GATB GC HLA-B HLA-DRB1 IK INPP4B LUC7L3 MRPL13 NBN NEFM NUDCD2 PAIP1 PFDN1 PROC PRPSAP2 PRRC2C RAB1A RPS23 SARAF SEC31A SETD7 SGCD SKP1 SLC39A14 STMN2 STX18 TATDN1 TBCA TOLLIP UBE2K VPS37A

Column: JBT-40-e71187-s001.pdf-21-PTPRM
Genes (57): ACIN1 ALYREF ARB2A ARHGAP4 BDH1 BZW2 CAP2 CAST CAV2 CD36 CD74 CDKN1B CNN3 CYFIP2 EIF4B EPN2 ERMP1 EZR FBLIM1 FOLR2 GPX8 HCLS1 HK2 HNRNPH1 HSPA4L LTF MAP4 MARK2 MLIP MRPL22 MRPL3 MRPS17 MTA1 MTG1 MYO1B NACA NDUFV2 NNT PAICS PCYOX1L PROB1 PRPF31 PTK2 RAB11FIP1 RAP1B SLCO2A1 STAU2 TACC1 TECRL THBS4 TMED2 TSC22D3 UBA5 WASHC5 WDR87 XPO7 ZC3H18

Column: JBT-40-e71187-s001.pdf-22-SLC2A13
Genes (57): ACADS ACSF2 ARRB1 BTF3L4 CALD1 CAPRIN1 CLNS1A COPS8 CYB5R2 CYP20A1 DLD EI24 EPHA4 FBXO3 FETUB FUBP1 GBE1 GSDMD GSTM2 HIKESHI HSPA8 HTATIP2 LANCL1 LTBP3 MAP1A MOCS2 MROH1 NEDD8-MDP1 NPEPPS NRP1 NUP155 NXF1 PDE2A PDPK1 PLEKHA7 PPP6R3 PRMT1 PTDSS2 RAB29 RABGEF1 RPL27A RPS3 RRAS2 SCYL1 STX17 SUN1 TIMM8B TM7SF2 TP53I11 TRAPPC4 TSLIG3A TSN UBTF UBXN1 UMPS WLS WNT16

Column: JBT-40-e71187-s001.pdf-23-VPS28
Genes (56): ALCAM ARHGEF12 ARRDC1 ATE1 C12orf57 C8B CADPS CCS COL8A2 CSRP1 DAD1 DERA DGKZ EFEMP2 EXOG FAU FRMD8 GABARAPL1 HLA-DQA1 KCNJ8 KCTD10 LAMTOR1 LGALS8 LMO7 LSM8 M6PR ME3 MRE11 NARS2 NDUFS7 NDUFS8 PDXK PHF1 PPP1CA PSMD9 PTGR1 PTPN6 QKI RABL6 RAE1 REPS1 REXO2 RPL35 SAA1 SEC16A SIRT3 SLC43A3 SNX7 SPARC STARD10 STIM1 TESC TPD52L1 UNG UVRAG WNK1

Column: JBT-40-e71187-s001.pdf-24-STRN4
Genes (57): AP3S1 ARHGAP45 ATL3 ATP6V0D1 B2M BCKDHA CAD CCDC92 CD63 CDC27 CDK17 CNOT2 COL21A1 CPSF7 CSRP2 DDX19A DKK3 GNS GPHN GRSF1 HEATR5A HS1BP3 HVCN1 HYI IFT27 ILKAP IQGAP2 LETMD1 LIMA1 LPCAT3 MRPL48 MSRB3 MTHFD1 MYG1 NAT1 NECAP2 NRDC NUP85 PACSIN1 PDE12 PFKM PHKG1 PIP4K2C RANBP1 RPLP0 SEC23A SELP SLC25A10 SPOCK2 SREBF1 SSH1 TDRKH THBS3 TMT1A TOM1L2 TSG101 VPS37B

Column: JBT-40-e71187-s001.pdf-25-CDK4
Genes (57): AAAS AK2 API5 ARFGAP1 ARPC4 ASPG ATP5F1B ATP6V1H B3GAT3 BACC1 CASP1 CCDC125 CCDC93 CDH19 CHPT1 CLASP1 CLTA CNPY2 COPZ1 CPSF6 DPP3 FAM120C FAM162A FMNL3 GAPVD1 GOLIM4 HECTD4 IGF2BP2 KIF3C MRPS24 MYL6 MYO5A NAP1L1 NDRG3 NDUFV1 NRBP1 NUP160 NUP37 ORMDL2 PCBP2 PPP1CC PPP3CC PPP4R3A PRKAG1 RAB24 RPL10 RPL18 SDHAF3 SEC61A2 SLC38A1 SMARCC2 TMEM41A TOMM5 TRMT61B VAMP2 VPS29 WNK2

Column: JBT-40-e71187-s001.pdf-26-RPGRIP1
Genes (57): ACYP1 AFDN AFG1L APEX1 ARFGAP3 CAMK2G CD44 CDK2 CEP170 CLCN7 COPB2 COXFA4L2 CYBC1 DDX24 DNPH1 DPM1 ERC1 ERGIC3 ERI3 FBLN5 FIP1L1 GIMAP4 GMFB HNRNPD KLC1 LTBP2 MIA2 MLIP MRPS27 MTCH1 NAPRT NCSTN NDUFB5 NUMB POR PSMA3 PSMA6 PTGR2 RFTN1 SGPL1 SLC12A2 SMC1A SRP54 SUN1 TMEM201 TMPO TRIM33 TXNDC15 UFM1 USE1 USP11 VIPAS39 ZFP36L1 ZFYVE1 ZNF207 ZNF512 ZYX

Column: JBT-40-e71187-s001.pdf-27-UFSP2
Genes (57): ALDH1A2 ANK1 ANKRD13A BMP2K COMMD5 COQ10A DGLUCY EIF2B2 EIF3F ELMO2 EMC2 EMC4 EMC7 FCGR2A FERMT2 HADHA HDDC3 HERC1 HEXB IL16 JAM2 KLKB1 LIN7A MAN1B1 MATN2 METTL3 MRPS11 OXR1 PAPLN PCBD2 PLXND1 PPP5C PSMA4 RAB8B RABGGTA RCN2 RMDN3 RNF31 RPL28 RUFY1 SEC11A SKIC8 SPTB SREK1 SRP14 SYNPO2 TACC2 TAF1D TMEM126B TPD52 TPM1 TRAPPC9 UACA VPS13D WDTC1 YAP1 YARS2

Column: JBT-40-e71187-s001.pdf-28-AKR7A2
Genes (57): ABAT AKTIP ARIH1 ARPP19 ATXN2L BCKDK BIN3 CARHSP1 CDH11 CDIPT CIAO2B CIAPIN1 COMMD4 COQ7 COX5A CSNK1D DHX30 EARS2 FUS GCA GFER GSPT1 HACD3 HERPUD1 HEXA HNRNPUL2 IST1 KALRN LYRM1 MACF1 MPI NBEAL1 NDUFB10 NFASC NOL3 NUP93 NUTF2 OBSCN PKM PMM2 PPP4C PRKAR1B RAB27A RHOT2 RPS15A RUSF1 SCAMP5 SNAP23 SORBS2 TGFB1I1 TM6SF1 TMEM63B TPM1 TRIP6 TSC22D4 UBFD1 UBL7

Column: JBT-40-e71187-s001.pdf-29-MYL7
Genes (57): ABI3BP ACAP1 APOO ART4 ATG9A BAIAP2 C1QBP CCDC80 CHMP6 COPS3 CSDC2 CWF19L2 DENND6A EIF4A3 EIF5A FN3KRP GCOM1 HYCC1 IAH1 IMMT LDAF1 MAP4 MPDU1 MRM3 MTNAP1 MYBBP1A NAGK NCAM2 NMRAL1 NSF NUP98 PCOLCE2 PCYT2 PDIA3 PLD1 PLSCR3 PRDX4 RALA RETREG2 SLC25A11 SMS SORBS2 SPAG7 SRRT SUN1 THUMPD3 TMEM214 TMEM88 TRDN TRPV2 TTC38 TTC7A TXNDC17 UBE2V1 USP12 XRN1 YIPF4

Column: JBT-40-e71187-s001.pdf-30-SRL
Genes (57): ACTB AKAP7 ALDOA ALG1 APOL2 ARHGDIA ASPSCR1 BAG1 CCDC12 CHCHD6 CHERP CMTM4 CNDP1 CORO6 DCXR DDX5 EML2 FBXL8 FLII GDPD1 HYPK ITGA7 KATNAL2 LCAT LGALS9 MRPL58 MRPS7 MYL12B NDUFAB1 OLA1 OTUB1 PNPO PSMD8 PTRH2 PUSL1 QTRT1 RETREG3 RPL36 RSL1D1 SCO1 SCRN2 SLC16A3 SMAD4 SMG1 SNRPB SNRPD1 SPC24 SRSF1 SRSF2 STX10 STX2 TBCD TMED1 TNC TPM3 TRAPPC8 YES1

Column: JBT-40-e71187-s001.pdf-31-FAM210A
Genes (56): ADAMTSL5 APOC1 APOC2 ARHGEF1 ATP5F1A CFD COPE CYGB DAZAP1 DCAKD DNAJB1 DNASE2 EIF1 EIF3G EIF3K ETHE1 FBL FCGRT FXYD1 GHDC GLYR1 HDHD2 HRC HSPBP1 KDSR KHSRP LONP1 LSM4 MRPL4 MYDGF NCLN NUP62 PIN1 POLR2I PPP1R12C PRKCSH RAB27B RCN3 RPL22 RPL27 RPS11 RPS5 RTN2 SARS2 SLC44A2 SLC66A2 STX8 TMEM205 TMEM256 TRIR TXN2 U2AF2 UBXN6 VPS25 YIF1B YWHAE

Column: JBT-40-e71187-s001.pdf-32-MYO9B
Genes (57): ACACB AGRN AIP AKT2 AP3B1 BIN1 BTN3A3 CCN1 CES2 CHMP2A CLIC1 CLPP COX7A2L COXFA4 DDX39A DFFA DNM1L DPYSL4 GTPBP1 HAX1 HIP1 HMGN4 HOMER3 IPO5 KPNA3 LEFTY1 MATN2 MPHOSPH10 MRPL34 MYO1C NAPA NOP56 PDHX PDLIM1 PGRMC1 PIK3C2A PIR PLPP1 PLPP3 PODXL PPP6C PSMD11 PSMD12 PSMD14 QSOX1 RAB3A RPL18A RPS16 RTCA SCD SDCBP SLC33A1 STXBP3 SUGP2 SUPT5H TBC1D17 WASL

Column: JBT-40-e71187-s001.pdf-33-AP3D1
Genes (57): ACOX3 ADAM10 APOL1 ARPC1B ARPC2 ARPC3 ASAP2 BCAT2 CASQ2 CLGN CLIC2 DCLK1 DEGS1 DHX15 DYNC1LI2 EIF3D GAK GIPC1 GNPAT INPPL1 IRF6 LAMA5 MCF2L MGST3 MRAS NDUFS4 NHERF1 OGT OPLAH PDCD5 PFAS PFDN6 PGRMC2 PLXNB1 PLXNB2 POLR3A PPM1G PPP1R12A PRMT5 PSMA7 PSMD3 PTGES RER1 RNMT SCAMP1 SCAMP2 SCAMP3 SMAD9 SPTLC1 STX7 SYNM TAX1BP3 TCAP TOR1A U2SURP UQCRQ ZW10

Column: JBT-40-e71187-s001.pdf-34-SART1
Genes (56): ACSL4 ACTN4 ADCY6 AP1G1 AQR B4GAT1 BUB3 CALU DAPK3 DENR EMC8 EPB41L2 EXTL3 GET3 GNG7 GPAA1 GTPBP6 HNRNPR HS6ST1 HTATSF1 HTRA2 KDM1A KIF1C NARS1 NCK2 NDUFA2 NDUFB3 NDUFC1 NDUFS5 NEMF NMT2 NUDT21 OGA PEX1 PLIN1 PLOD3 PLRG1 PPP1R12B PRKAB2 PRPF3 RAD21 RANBP6 RRP9 SCO2 SLC25A20 SMARCA5 SNX3 SORBS3 STRN SYNCRIP SYNGR2 TBC1D4 TIMM44 TIMM8A TXNL1 XPOT

Column: JBT-40-e71187-s001.pdf-35-EXOC3
Genes (57): ABCC9 ATP6V1G1 BANF1 BRD4 CAND2 CCDC22 CILP COQ9 CPNE3 CSDE1 CUTA DKC1 DNAJA2 DNAJB6 DNAJC13 EDF1 ERLIN1 FLNB GAS7 GGCT GPC4 HIP1R KATNA1 KLHL41 KPNA6 LDB3 MACROH2A1 MRPS14 MTX2 NDUFB1 NDUFS3 NDUFS6 NIPSNAP2 PEX14 PFKFB2 PLIN3 PMPCB PRAF2 PRKRA PSIP1 REM1 ROCK2 SEC22B SF3B1 SH3BGRL SLC16A7 SLIT3 SNX2 SRSF10 TIMM17B TOM1 TSC22D2 UGDH USO1 USP2 VPS26A WDR1

Column: JBT-40-e71187-s001.pdf-36-SNRNP200
Genes (56): ALDH1L1 ARL6IP5 ATP5PD BCAS2 CLPX CYP7B1 DCTN3 DDAH1 DDHD2 DNAJC8 DYSF EIF3J ENDOD1 EPM2A FKBP9 FLOT1 FRYL GLRX3 GLS IDH1 LETM1 MPZL1 MTA2 MYO1D NDUFA3 NDUFA7 NDUFB4 NDUFB6 NDUFB8 NDUFC2 NEBL PALM PGLS PLPBP PRPF6 RBBP9 RNASEH2A RP2 RTN3 SLC25A12 SNAPIN SNCG SNX4 SORBS2 SRP72 STAM2 STBD1 TIPRL TOMM70 TPPP TRIO UBE4B UFL1 VAPB WFS1 ZMPSTE24

Column: JBT-40-e71187-s001.pdf-37-PAPSS2
Genes (57): ACTL6A ADCY5 ADH1B AHSA1 AK1 ALDH1A1 AP2A1 ARIH2 ASMTL ATG7 BAG2 BAG3 BMP10 BPNT1 C6orf47 CAVIN2 CDS2 CLPTM1 CP CYB5A CYB5R3 DDAH2 F13A1 GGPS1 GLUD1 GOT2 GSR H6PD HPRT1 IPO7 LDHA LYPLA2 MLYCD MOCS2 MPC2 MT-CO1 MT-CO2 MT-CO3 MT-CYB NTN1 NUDT3 OXSR1 PGK1 PNP PSMG1 RECK RIGI SEC24B SFT2D2 SNAP29 SOD1 STAMBP STAU1 SVIL TACC2 TOMM40 TXNDC12

Column: JBT-40-e71187-s001.pdf-38-F2
Genes (42): A2M ADA APCS APOA1 APOA2 APOE APOH ASS1 C1QC C3 C5 C9 CA1 CA2 COL1A1 COL3A1 COL4A1 CRP CRYAB CST3 F9 FGA FGB FGG FN1 HBD HBZ HLA-B HLA-DRB1 HP HRAS KNG1 LRG1 MB NPY NRAS PLG SERPINA1 SERPINA3 SERPINC1 SLC4A1 SPTA1

Column: JBT-40-e71187-s001.pdf-39-AMBP
Genes (54): A1BG ALDH2 ANXA1 APOB ATP1A1 ATP1B1 ATP5F1B C2 C4BPA CAT CHGB COL5A2 CSTB CYBB EIF2S1 F11 FABP3 FGF1 FTH1 FTL FUCA1 GAPDH GNAI2 GYPC HMGN2 HPX HRG HSPB1 ICAM1 KRT18 MPO MT-ATP8 MT-ND5 NR3C1 OAT ORM1 PCCA PPBP RPLP2 RPN1 RPN2 S100A6 S100A8 S100A9 SERPINA5 SERPIND1 SLC25A5 SOD2 SSB TF TFRC TUBB4A VTN VWF

Column: JBT-40-e71187-s001.pdf-40-APOA4
Genes (57): ABHD2 ANXA2 ANXA5 ANXA6 APRT BPGM C8A C8G CA3 CAPN1 CFH CHRM2 CKM COL4A2 CYC1 DBI DCN EIF4E ELANE ENO1 EPHX1 EPRS1 FH GALT GNAI3 GPX1 GUSB H1-0 H2BC3 HSP90AA1 HSP90AB1 ITGA5 ITGAV IVL LYN MELTF MYL3 NEFL PDHA1 PFN1 PGK2 PTPRC PYGL SERPINA6 SERPINE2 SERPINF2 SNRNP70 SNRPB2 SOD3 SP1 SRPRA TH TPM2 TPM3 TUBB UQCRH VIM

Column: JBT-40-e71187-s001.pdf-41-CHRM5
Genes (56): ACADM ADH5 ALDOC ANXA4 BCR C4B C7 CALM2 CLTB CLU CNP COX5B COX6C COX8A DBH ENO2 EPX ESD FBP1 FDX1 G6PD GAA GNAO1 GSTP1 H1-4 HMGB1 HSPA5 HSPA8 IFIT1 IGF2R ITGAM JMJD7 LAMC1 LAMP1 LGALS1 LTA4H MYH3 PARP1 PC PCNA PDGFRB PDHB PRKAR1A PYGB PYGM QDPR RNASE2 RO60 RRAS SBK2 SLC2A1 SNRPA SNRPA1 SPTB TXN U2AF1

Column: JBT-40-e71187-s001.pdf-42-COL6A2
Genes (57): ACE ACTN1 ACYP2 AKR1A1 AKR1B1 ALAD ALOX15 ANPEP ANXA3 ARSB C6 CD99 CKB COL6A3 COX4I1 COX6B1 CPA3 CPM CPN1 CYBA DARS1 DSP EEF2 ENO3 ETFA FABP4 FDPS GLUL GTF2F2 GYS1 H2AX HLA-E HNRNPL JUP LCP1 MYH1 MYH6 MYH7 MYH8 NID1 NQO2 P4HA1 PDIA4 PGAM2 PKM PLS3 PRKAR2A RNH1 RPS2 SLC25A4 ST6GAL1 TIMP2 TPR UQCRB VCAN XRCC5 XRCC6

Column: JBT-40-e71187-s001.pdf-43-ITGB4
Genes (57): ANK1 ANXA7 ARF4 ATP2A2 ATP2B1 ATP5PF CAPN2 CBR1 CDH2 CKMT2 CPE CREB1 DES EIF2S2 ENG EPB42 FAH GAP43 GJA1 GM2A GOT1 H1-2 H1-3 H1-5 HK1 HMGA1 HSPA6 ITGB5 ITIH1 LBP LGALS3 NAGA NCK1 NDUFB7 NFKB1 ORM2 PAM PECAM1 PFKL PGAM1 PLCG1 POLR2C PPP3CB PRKACA PRKCA PTPN1 PTPRA RPL7 SLC9A1 SON SRM TCP1 TMEM11 TNNI3 TRIM21 VCL YBX3

Column: JBT-40-e71187-s001.pdf-44-BTF3
Genes (56): ACHE ACO1 AHCY ATP2B4 ATP6V1B2 ATP6V1C1 BGN C4BPB CA4 CAST CES1 CFL1 CMA1 COL5A1 COX7A1 CPN2 CPT2 DGKA DTYMK EEF1B2 F8A1 FBLN1 FDXR FECH FLNA GART GPD1 GPT GSTM3 ITGA6 LAMA2 LMNB1 MAOA MMUT MRC1 MX2 NT5E OGN OSBP PRKACB PROZ PSMB1 PTMS PTPRE PTPRG RAB4A RAB5A RAB6A SCP2 SDHB SFPQ TGM2 UBA1 UQCRC2 VDAC1 WARS1

Column: JBT-40-e71187-s001.pdf-45-ATP5F1
Genes (57): ACP1 AK4 ALDH4A1 ATP5F1A AZGP1 CCN2 CD82 COL5A3 COL8A1 DDX6 EEF1D EEF1G EPHA2 GNA11 GRK2 HMGB2 IGFBP5 IGFBP6 IMPA1 ITGA3 LAMA1 LAP3 LMOD1 MAOB MAPK1 MAPK3 MARCKS MGAT1 MPST MSN MYL9 NDUFS1 NOS3 PIK3R1 PLN PML PON1 PSMA1 PSMA3 PSMA5 PSMB4 PSMB5 PSMB6 PSMB8 PTX3 RPA1 RPL13 RPS12 S100A4 SERPINA4 SHC1 STOM TARS1 TMOD1 TPP2 VARS1 YWHAQ

Column: JBT-40-e71187-s001.pdf-46-ERP29
Genes (57): ABCD1 ADSS2 AKT1 ALDH1B1 ATIC ATP5F1D BLVRB CDH5 CLIP1 CMPK1 CORO1A CTNNA1 DNAJA1 ECHS1 FCER1G GBP1 GDI1 GK GPC1 GSTT1 GTF2F1 HIBADH HMOX2 HNRNPH3 HSPA4 IDUA IFNA8 KIF5B L1CAM LRPAP1 LSP1 MAT2A PDIA3 PEBP1 PHB1 PPIF PPP2R1A PRDX2 PRDX3 PRDX5 PRDX6 PRKAR2B RFC1 RPL12 S100A11 SDC2 SDC4 SDHA SERPINB1 SFN SHMT1 SHMT2 SLC8A1 SPR STIP1 UQCRC1 YWHAB

Column: JBT-40-e71187-s001.pdf-47-FBN1
Genes (57): ACAA2 ACTN2 ACTR1B AGL ANP32A ARL2 ARL3 ATP5F1C ATP6V1A ATP6V1E1 BUD31 CAPG CCT6A CDKN2C COL18A1 CSK CUX1 DLST ECI1 EIF2S3 ETFB GGCX GGT5 GJA5 HMGCL HPCAL1 IGFALS LRPPRC MAP2K2 MDH1 MDH2 MNDA MTOR MTREX MYH10 MYH11 MYH9 NAA10 NUDT1 PGM1 PI4KA PPM1A PPP1R2 PRPH PSMB10 PTGDS RBMX RPL3 RPL4 RPS19 SERPINF1 SLC16A2 TAGLN2 TALDO1 TIMP3 TXLNA UBA7

Column: JBT-40-e71187-s001.pdf-48-MCAM
Genes (56): ACADSB AFM ALDH9A1 ATP5PO BRCC3 CAPZA2 CAPZB CBX5 CCT3 CCT5 CRK CRKL FNTA GCLM GNPDA1 GPD2 GYG1 HSPA13 IDH2 INPP1 IQGAP1 LMAN1 LSS MAP1B MAP2K3 MAP2K4 MAPK9 MAPKAPK2 MARCKSL1 ME1 MRPL19 MTIF2 NASP NES PCYT1A PHKA2 PIP4K2A PPIC PREP PRRC2A PSMC4 RABIF RANGAP1 RECQL RPL21 RPL34 RPS10 RPS9 SLC4A3 STT3A TRAPPC10 TUFM UQCRFS1 USP5 UTRN VDAC2

Column: JBT-40-e71187-s001.pdf-49-CARS
Genes (56): ACADVL ALDH5A1 ANXA11 BCAM BCAP31 CCT4 CCT8 CLCN6 CPT1A CRIP1 CSRP3 DAP3 DNM2 DUSP3 EMD ENTPD1 FHIT FXR2 GALK1 GDI2 GMPS GNAQ GSK3B GZMK HINT1 HNMT IDH3A IDH3G LIG3 MECP2 METAP2 MTHFS NUP153 PDLIM4 PLCD1 PSMB2 PSMD7 RAB13 RAB5C RAB7A RAB9A RANBP2 RBM25 RGS6 SERPINB9 SERPINH1 SGSH SSR4 ST13 STAT5B SULT1A1 SUOX TMED10 TPMT VASP VPS41

Column: JBT-40-e71187-s001.pdf-50-VAMP7
Genes (57): ACLY AIF1 AKR1D1 ALDH18A1 ARFIP1 ARHGDIB ATP12A ATP1B3 BLVRA CACNA2D1 CAPZA1 CDH13 CNN1 COPB1 CRIP2 CSE1L DAPK1 EIF5 GTF2A2 HADHB HCCS HDGF HNRNPF HNRNPH2 HSPA2 ITGA8 KPNA1 LAMB2 LUM MANF METAP1 MFAP1 MVD MYOM1 MYOM2 NCKAP1L NDUFA8 NUDT6 OXCT1 PGD PLTP PRELP PRKAA2 PSMD4 RAD23B RARS1 RIDA RRAD SEC13 SEC24C SLC16A1 SLC25A1 SUB1 SUCLG1 THOP1 VCP YARS1

Column: JBT-40-e71187-s001.pdf-51-EIF3B
Genes (56): ACTR1A ACTR2 AP1S2 ARF3 ATP5F1E ATP5ME BCAR1 BID CAV3 CMC4 COPS2 DCAF7 DEFA3 DSTN EIF4A1 GABARAPL2 GNG2 HNRNPK HSPE1 ITGA1 LSM3 LSM6 MAGOH MTPN NDUFV3 NUP107 PCBD1 PKIA PPP1CB PSMC1 PSMC5 RAB10 RAB14 RAB2A RAB4B RAB5B RAB8A RPL26 RPS13 RPS18 RPS3A RPS8 S100A10 SEC61B SNRPD2 SNX16 SPCS3 TIMM10 TPI1 UBE2G1 UBE2M UBE2N VBP1 WDR5 YWHAE YWHAG

Column: JBT-40-e71187-s001.pdf-52-SNRPD3
Genes (57): ACTA1 ACTA2 ADAM17 ARF6 CCT2 CRADD CXADR DYNLT1 EEF1A1 FKBP1A GNAS GNB1 GNG5 GRB2 GSTO1 H3C1 H4C1 HBB HBG2 IGBP1 PAFAH1B2 PIP4K2B PPIA PPP2CA PPP2CB PPP2R2A PRKDC RAC1 RACK1 RAP1A RBX1 RHOB RPL10A RPL11 RPL23 RPL30 RPL31 RPL38 RPL7A RPL8 RPS21 RPS25 RPS28 RPS4X RPS6 SIRPA SRPK2 SRPX TMSB4X TNNC1 TPM4 TUBA1B TUBA4A TUBB4B VSNL1 YBX1 YWHAZ

Column: JBT-40-e71187-s001.pdf-53-ADARB1
Genes (56): ADAMTSL3 ALDH6A1 BASP1 CAP1 CCZ1 CDK5 COG7 CYP27A1 DAB2 DCD DHODH DR1 ERH FABP5 FBLN2 FKBP3 FLI1 FOXK1 GPLD1 H1-1 HMGN5 HNRNPU HSPG2 KGD4 LACTB LCN2 MRPS10 MRPS15 MRPS21 MRPS25 MRPS35 MRPS5 MRPS6 MRPS9 MXRA7 MYL7 NFKB2 NUCB2 OGDH PFKP PITPNA PLCB3 PURA RBM10 REEP5 RHOG SARNP SCN7A SLC25A3 SORD SPTBN1 SRSF3 TAGLN TFAM TMF1 XIAP

Column: JBT-40-e71187-s001.pdf-54-MAP2K1
Genes (57): AHNAK AKAP12 AKR1C1 AOX1 APLP2 ARHGAP1 BAX CALD1 CAV1 CD47 CDK18 CGNL1 CKAP4 COL14A1 COL16A1 CRYZ DHX9 DMTN DPT EHHADH ENPEP FCHO2 FKBP4 GABPA GLO1 GOLGA3 LGALS3BP LIPE LMNB2 LRP1 MFGE8 NCBP1 NEXN NSUN2 NUCB1 PLP2 PPID PPP2R3A PPP3CA PRDX1 PRKCD PSME1 PTPN11 PTPN12 PUDP RBBP4 RING1 RPL6 SCRN3 SLC20A2 SPIRE1 SSRP1 TNFAIP2 TOP2B UBE3A VAC14 YWHAH

Column: JBT-40-e71187-s001.pdf-55-GALNT2
Genes (57): ACACA AIMP1 AIMP2 AKAP13 AKAP6 ANK3 AP1B1 ASPH ATM BNIP1 BST2 CALCOCO2 CBX3 COASY CPSF1 CSTF3 CTBP1 DNAJC3 DPYD DYNC1I2 ECH1 FADD FLII FSTL1 GOLGA4 HNRNPA0 HSPB3 ILF3 LMAN2 MRPL49 NME3 NMI NNT PAK2 PAPPA PDAP1 PMPCA PRKAA1 PRKG2 PSMD2 PTPRS SCRN1 SELENBP1 SF3A3 SF3B2 SGCG SNTA1 SNTB2 SPP2 STRN3 STX4 TAF10 TARDBP TRAP1 TRDN TRIM28 TRIM32
